Paper: PMC10950228
Gene lists read by software from the paper's tables and supplementary files (Rummagene). Names were converted to human gene symbols, whatever the organism studied; row order is not kept.

Column: pbio.3002552.s010.xlsx-Sheet1-Table_S1_List_of_Significantly_Enriched_Proteins_in_RFWD3_FANCW_C315A_Pulldown
Genes (72): ANKRD17 ANKRD52 ARMC9 ATR BCOR BLM BRCA1 BRCA2 CDKN2A CIBAR1 CTR9 DDX51 DDX54 DHX40 DHX57 DNAJC13 DSN1 ETAA1 FANCD2 FANCI FANCM FBXL3 GTF2H2C GTF3C4 GYS1 HELLS HJURP INTS14 KEAP1 KIF2C KLHL13 MAEA MCM10 MED12 MSI1 NFXL1 NOL10 NSMCE4A PCGF6 PEX1 PIAS1 POLR1E POM121C PPAN PRR14L PYGB RACGAP1 RAD50 RBM34 RMI1 RNF20 RNF40 RPA1 RPA2 RPA3 RPF2 SMARCAL1 STAU1 SUGP2 TONSL TOP3A TOP3B TRAF4 TSPYL1 USP9X WDHD1 WDR26 WRN YY1 ZNF460 ZNF629 ZNF644
